Paper: PMC11605687
Gene lists read by software from the paper's tables and supplementary files (Rummagene). Names were converted to human gene symbols, whatever the organism studied; row order is not kept.

Column: mmc2.csv--gene_sv_bp_lst
Genes (23): ROBO1, DCC, EYS, WT1, PRKN, GRIP1, GPC5, PPFIBP1, NBEA, MYCN, NFATC3, PBX1, WNT7B, USP6, INPP4B, ARID3A, FOXP1, NSD1, ALK, GPC3, STAT3, MTOR, AKT3

Column: mmc2.csv--gene_sv_bp_pmc_lst
Genes (12): GPC3, WT1, ALK, AKT3, NSD1, MYCN, MTOR, FGFR3, FOXP1, STAT3, USP6, PBX1

Column: mmc2.csv--driver_gene_lst
Genes (9): ALK, YAP1, TP53, MYCN, IGF1R, MYCL, PAX3, MDM2, WT1

Column: mmc4.csv--genes_lst_pmc
Genes (222): NTRK2, NFE2L2, NOTCH2, USP7, PBX1, CDH1, NFIB, MAP2K4, SFPQ, MYCL, SETD2, STIL, LCP1, RB1, PIK3CD, ELL, RTEL1, SIX2, FANCL, ALK, ZNF444, BRD3, NOTCH1, TET1, TINF2, TLX1, PCSK7, FANCA, CCDC6, WWTR1, ERCC5, PINK1, SERPINE1, RUNX1, CEBPE, ZMYM2, MRTFA, NUP98, IL7R, FEV, COL1A1, GMPS, PML, EGLN2, PRRX1, DNMT3B, GOPC, MDM2, BRD4, MECOM, CTNNB1, BRCA2, KLF6, HOXB13, OLIG2, ERCC3, SLC34A2, MAFB, GPR161, CD38, KDM6A, POLD3, EP300, ACSL3, NUMA1, JAK1, CIITA, MDM4, CIC, RPL11, KIF5B, ZNF331, HSP90AA1, BCOR, IL21R, FHIT, CEP57, PHOX2B, ZNF91, AFDN, BARD1, FLT4, NBN, EZH2, LRIG3, SHH, DGCR8, AGBL4, TSC2, LHFPL6, RPS7, PMS2, GAR1, PATZ1, KNL1, TGFBR2, PRDM16, SBDS, CCND3, BEND2, NOS3, DOT1L, ZBTB16, RPA1, EP400, TEK, MAF, CREB3L1, BRAF, CHEK1, CNTRL, FANCG, BRCA1, IKZF1, ERG, HERPUD1, AMER1, ARID2, PALB2, TBL1XR1, FOXO1, ASXL2, CDC73, CDKN2A, FLI1, PRDM1, LTBP1, SMAD4, DAXX, JAZF1, SDC4, JMJD1C, ATRX, CEBPD, BRIP1, MTOR, CDH11, EGFR, ZRSR2, SOX2, RBM8A, PAX3, CD22, ABCA4, MNX1, SET, AFF3, SHOC2, MYCN, FANCF, CBL, TOP1, PRKAR1A, KTN1, MEN1, USB1, QKI, CAMTA1, CLTCL1, DUSP10, CCNB3, CDKN1C, RET, SRC, RNF213, COL6A2, CCND1, APC, EML4, XPC, RECQL4, PPARG, FOXO3, FLCN, ABRAXAS1, SF3B1, IL2, IL6ST, FCRL4, ARHGAP26, GNAS, ETV5, FUS, WT1, REL, DDX3X, AUTS2, DDX10, RHPN2, POT1, EGLN1, PAX7, FOXP1, PPP2R1A, MET, MAP2K1, PTCH2, MSN, THRAP3, NCOA4, ATR, MAX, HRAS, NHP2, HLF, SMAD9, GNA11, PICALM, MALT1, CSF3R, MRE11, PTPRD, MEIS1, CTLA4, TP63, UNC13D, ZIC1, NCOA2, EZR, ACKR3, VGLL3, GLI2

Column: mmc4.csv--genes_1mb_lst_pmc
Genes (244): LCP1, LMO2, CD22, AFDN, CEBPA, CAMTA1, ECT2L, TLX1, TINF2, FANCF, CD38, ZIC1, CCNE1, OMD, NBN, SFPQ, FOXO1, SPECC1, IL2, SDC4, TEK, PINK1, HSP90AA1, KDM6A, LIFR, POU5F1, RTEL1, AKT2, FOXR2, SOX2, SBDS, EZH2, PRKAR1A, EML4, PBX1, DAXX, ERCC5, NIN, CHEK1, ZEB2, SERPINE1, LYL1, XPC, SMARCE1, EPOR, TSC2, SOS1, GOLGA5, PRRX1, SRGAP3, NOTCH1, PATZ1, TAL1, PML, RECQL4, NOS3, ERG, ARAF, ASPSCR1, CIC, PRDM16, CDH11, CCND1, RNF213, RB1, RBM8A, SHH, WT1, A2ML1, FGFR1, CDC73, PRF1, RPL35A, EP300, NUP98, EGLN1, GMPS, SRC, MLLT3, AKT1, AFF3, ARID1A, TTL, NUMA1, MEIS1, GOSR1, RASA1, MNX1, SETD2, TTYH1, XPA, BTG1, FANCL, TNFRSF14, ATR, TGFBR2, FEV, COL1A1, PHOX2B, KIF5B, EZR, DUSP10, ZMYM2, TCF7L1, NUTM2B, GLI2, BCOR, TET1, ZBTB16, SDHB, CDC25A, BEND2, CBLB, NCOA2, COL6A3, FLCN, MYOD1, RPS7, COL6A2, ZNF207, DDX3X, GAR1, AIP, HNRNPA2B1, APC, PRDM1, MRE11, MYD88, CBFA2T3, NOTCH2, KNL1, EGFR, SET, BRCA2, NCKIPSD, ARID2, NCOA4, ALK, POT1, PIK3CD, FAS, AUTS2, SIX2, CEBPD, HERPUD1, CCNB3, DROSHA, TFRC, HEY1, ZNF444, ZNF521, LRIG3, STAT5B, MAX, OLIG2, MDM2, WWTR1, SHOC2, RUNX1, SMO, MAF, ACSL3, MAP2K1, PALB2, FLT4, ABL2, FANCC, MEF2B, TP63, MYCN, BIRC3, FANCG, ATRX, ABCB11, CDH1, BRIP1, FLI1, FOXO3, MALT1, VCL, JAK1, MAP3K1, POLD3, TPM4, CNTRL, KIAA1549, NR3C1, VGLL3, BIRC6, SMAD9, CCNB1IP1, ACKR3, PIK3R1, BRAF, LHFPL6, ARHGEF12, KLF6, CARD11, DICER1, PMS2, CTNNB1, MYCL, GPR161, POLE, MYH11, ABRAXAS1, ABCA4, FUS, PTPRD, BRD3, THPO, AMER1, SRSF2, CTLA4, IL6ST, ZNF91, MSN, PIM1, ERCC3, IL7R, AGBL4, USP7, STXBP2, RHOH, IKZF1, JAK3, PAX7, NTRK2, YWHAE, LMO1, FHIT, FANCA, CTR9, RET, QKI, RPL11, SF3B1, PICALM, HOXB13, TBL1XR1, GNAS, SLC34A2, MTOR, SMAD4

Column: mmc4.csv--genes_lst
Genes (318): KDM6A, EZR, DCC, ATRX, MAF, PCBP1, KSR2, TGFBR2, PARP3, PARP1, SBDS, BRD4, MYCL, ROBO1, ARID4B, SF3B1, INHBA, WNT16, SET, EYS, BTLA, CSF3R, AFDN, KTN1, JMJD1C, PPP1CB, NBN, NOS3, SETD2, IRS4, PTCH2, DUSP10, MAP3K6, GLI2, BAZ1A, GRIP1, MACC1, BRAF, SHTN1, LRP5, AGBL4, POLQ, TRRAP, ELL, IGF1R, NBEA, NTRK2, OLIG2, ESR1, MGMT, DDX10, FLG, NFATC4, PRKCI, BCOR, SFPQ, ZBTB20, WWTR1, PTPRS, COL6A2, BMP5, PHOX2B, ERCC5, PTPRD, SEPTIN9, ZNF444, CMTR2, EP400, ZNF429, PRRX1, FAF1, CDH1, POT1, SP140, KLF2, ACVR2B, NRXN1, CTNND2, CHEK1, DDX3X, PCLO, MSN, IL2, DUSP4, CYP2C8, PINK1, SFRP2, VAV2, CHD8, CTNNB1, LHFPL6, TEC, DKK1, NHP2, NLK, ABCA4, MYO5A, ALK, SLC34A2, SOX21, PTPRK, TNFRSF11A, A1CF, CTBP1, MPEG1, KLF6, USB1, MUC16, CAMK2D, PIK3C3, ARID3B, CCR4, PRKAR1A, TP63, FGF3, POLD3, ZRSR2, SEPTIN6, TET1, MAX, TFAP2B, NEGR1, AURKA, FANCF, MRTFA, CPEB3, H3-5, CIITA, ZIC1, CEP43, APC, SLC1A2, SOCS2, RPA1, RPTOR, ISX, FAT4, HDAC9, SIX2, SESN2, DNMT3B, PBX1, PTPN2, FAH, RPS7, H3-4, AMER1, MAP2K4, NFKBIA, CRNKL1, ELF3, CNBD1, EGLN2, RNF213, TENM3, SMAD9, ZBTB16, FOXP1, SOX2, ERG, VGLL3, FAM135B, PTPRC, TNC, PPP2R1A, LRIG3, HOXB13, NCOR1, PLK2, UBR5, SMG1, MAFB, FANCL, MEIS1, PML, COX6C, GPC5, IKZF3, ERCC3, ACKR3, KLF3, GPR161, USP7, SPEN, PPP2R2A, TENM4, BRIP1, CDH10, WT1, FOXO1, JAZF1, ID3, FKBP9, MAL, PIK3C2G, GMPS, ZNF91, CDH11, RECQL4, GALNTL6, REL, IL21R, PRDM16, MECOM, PPP3CA, ROCK2, MST1R, CTNNBIP1, TLX1, CRBN, GAR1, PAX7, FZD1, CSMD1, GTSE1, NUP98, CCDC6, NOTCH1, ZFPM2, TLE3, LATS1, USP22, PAX3, RAD17, EML4, RRAS2, ZNF479, MALT1, LCP1, HIF1A, JARID2, MAP3K14, TLE1, NFE2L2, EP300, ARHGAP26, FHIT, CUL3, ITGAV, FOSL1, CSMD3, FBLN2, CDC50A, SFRP5, FAT3, DCUN1D1, CHST11, NUF2, GMDS, INPP4B, USP44, LSM14A, CASP9, NFE2, AXL, CROCC, ARHGAP5, ARID2, BRCA1, CDC73, PPARG, GNAS, WDR90, CREB3L1, CILK1, PRKD1, TAF1, FANCA, CNTNAP2, SAMHD1, TBL1XR1, IKZF1, AUTS2, PGR, FAM47C, MNX1, SDC4, FCRL4, ACSL3, CNTRL, PMAIP1, SMAD4, LARP4B, RECQL, LRP1B, ATR, HDAC4, CD38, IRF8, TRAF2, WNT5A, TRAF5, ARHGEF10L, STIL, SRC, TINF2, ARID1B, GOPC, PIK3CD, SHH, FGF14, H3-3A, MRE11, MIDEAS, GRM3, NFATC3, RGPD3, RBM8A, SMYD3, MEF2C, RUNX1, EPHA5, HGF, NCOA3, HLF, GNA12, EGFR, PLCG2

Column: mmc5.csv--gene_name; mmc5.csv--ensembl_id
Genes (27): MYOD1, PAX7, YAP1, MDM2, MYCN, NF1, ATRX, DROSHA, TERT, MYCL, TP53, FLI1, ALK, CTNNB1, EWSR1, WT1, STAG2, NRAS, DICER1, IGF1R, FGFR4, FOXO1, KRAS, PPM1D, NFE2L2, PAX3, CDKN2A

Column: mmc8.csv--A2ML1
Genes (675): FIP1L1, CDKN1A, ECT2L, CEBPA, NUMA1, PRF1, BIRC3, SGK1, JAK1, NFE2L2, PCM1, ELN, ZMYM2, MLLT10, TENT5C, TGFBR1, CNTRL, ACVR1, SDHD, CHIC2, CTC1, GATA2, SRC, HSP90AB1, DICER1, KLF6, ARHGAP26, H4C9, NF1, DNM2, ROR2, BRAF, CHEK2, HIP1, EZH2, HLF, HOXC13, ETV1, AXIN2, RMI2, CTDNEP1, RARA, CDX2, PATZ1, IGF2R, GAR1, MYC, FANCI, FLT4, HOXC11, SMARCB1, BTG1, SRGAP3, RHOH, KDM6A, TEK, TERT, CBL, SRSF2, DAXX, H3-3A, HAVCR2, ELK4, U2AF1, LCK, MAP2K1, ZNF521, BCL2, ARAF, FUBP1, RNF213, RECQL4, SIX2, NUTM2B, RAG2, SDHAF2, CARS1, XRCC2, ACD, IRF4, MS4A1, PHF6, MYSM1, EML4, DDX10, CD74, NOTCH1, CIITA, FOXL2, EP300, CDK4, ATR, PTPRD, FLT3, STAT6, SCN9A, CREB1, TFPT, GMPS, ETV4, MTCP1, BCL11B, TCF3, SRSF3, FOXO4, NOTCH3, ZBTB16, TAL1, SHROOM2, SMC1A, MLLT3, HCK, CBLB, HOOK3, KDR, CLP1, CEP43, PTPN1, RPA1, FLT1, PAX3, PSIP1, TFRC, GNA13, EXT2, FOXO3, CSNK2B, KNL1, CSF3R, MYCN, GPHN, MPL, AIP, TGFBR2, CDC73, TCF7L2, BCL6, MECOM, PICALM, TNFAIP3, POU2AF1, H3C11, PRRX1, WT1, EIF3H, LIFR, H3C6, POLH, HERPUD1, LMO1, BCOR, MAFB, RPS7, CDH11, POLD1, PBX1, CYLD, BCL11A, ACSL6, FGFR3, PIK3R2, B2M, SMAD9, HOXA11, IL2, FANCA, DOT1L, P2RY8, LCP1, AFF1, RUNX1, MED12, TCL1A, BRD3, ELANE, PRKAR1A, CHN1, VTI1A, PDGFRA, BLM, DDX3X, FANCL, ASXL2, RAD51C, TMEM127, FSTL3, MEN1, AFDN, THPO, BARD1, PHOX2B, BCORL1, ARID1A, TTL, MSH6, CCNB1IP1, SMAD7, CREBBP, SSX1, COL1A1, H3C13, LYL1, TRIP11, POT1, SF3B1, WRAP53, STAG2, H3C3, THRAP3, FAP, MALT1, ERG, PPP2R1A, MLLT11, CIC, FGFR4, TSC2, EPS15, PIM1, NIN, CD52, DNMT3A, SOX2, SS18L1, ACSL3, HAX1, GATA3, NCOA1, RAB27A, KDM6B, XPA, PARN, AFF3, CHCHD7, GOLGA5, HMGA1, USB1, GPC3, RAG1, OTX2, MRE11, GNAS, ASXL1, CD38, ASPSCR1, SAMD9L, CDK6, NPM1, ZIC1, SPECC1, TFE3, CREB3L2, KMT2A, DKC1, PMEL, HOXD13, MAML2, NONO, PAX5, FOXP1, TLX1, CLTC, ELP1, UNC13D, RHPN2, ARHGEF12, PINK1, H3C7, SHH, LHFPL6, NOP10, ZBTB7A, SCG5, SNX29, WRN, NFKB2, GPR161, EPCAM, MDM2, TRIM33, DIP2B, PDGFB, RB1, XPC, PIK3CG, WDCP, HOXB13, CTCF, SMO, BMPR1A, CCND2, FANCM, KIAA1549, AKT1, SDHA, TNFRSF17, TRIM37, SETD2, VHL, LZTR1, NF2, STK11, GNAQ, ANKRD26, PTEN, TAL2, PCSK7, CARD11, IL7R, AKT2, BRCA2, TPM3, NR3C1, FLI1, CDK12, TRIP13, FAS, ARID2, MNX1, FANCF, DUSP10, TPM4, ATM, CD19, LMO2, FANCD2, MYNN, CD274, IDH1, LRIG3, TSHR, SDHB, SUZ12, TP53, CASP10, GREM1, CHEK1, MYB, SFPQ, H3C12, BCL3, TNFRSF14, CCND1, SS18, FHIT, USH2A, SMARCA4, HOXA13, MAP2K2, NHP2, TOP1, HSP90AA1, EPAS1, NBN, ABL1, TCEA1, H3C15, FRG1, NOTCH2, ABL2, APC, ZNF384, MDM4, CCNE1, PMS1, ABRAXAS1, YWHAE, ERCC3, XPO1, NR4A3, IL21R, KLK2, DDX6, SAMD9, SYK, KMT2D, MITF, KIF5B, PAX8, EZR, CTNNB1, ARID5B, SMARCE1, IL6ST, CRTC1, FGFR1, PML, FUS, TYK2, HNRNPA2B1, PBRM1, DDB2, TRIM27, ELL, SUFU, MET, CNBP, PIK3CB, CASP8, OMD, CD22, HRAS, RPS17, CREB3L1, ALK, FANCG, GATA1, PPARG, MLF1, FCRL4, POU2AF3, RBM8A, CBFB, POLD3, STAT5A, KDM5A, TRIM24, NSD1, TLX3, EWSR1, CCND3, MLLT1, STAT5B, AMER1, ABCD1, SIX1, FLNA, KAT6B, CDH1, RAD50, ZRSR2, AKT3, HDAC1, BRD4, NUP98, H3C2, WIF1, ACKR3, FGFR2, NFIB, RPS19, SLC45A3, SH2D1A, NKX2-1, FCGR2B, RAF1, NDRG1, MYCL, EGLN2, ARNT, CD70, PALB2, RPS24, KRAS, BRCA1, ATRX, EBF1, NOS3, DROSHA, GOPC, FRG2, CRLF2, LPP, OLIG2, SH2B3, RALGDS, TMPRSS2, PALLD, TRIM28, MAF, TCF12, PIK3CD, PTCH2, ABCB11, EIF4A2, PIK3R1, CEP57, GAS7, BCL9, MSI2, MRTFA, NCOA4, MEF2B, SETBP1, CD58, NCKIPSD, DEK, BCR, TET1, JAZF1, RHBDF2, FBXO11, ALDH2, STX11, WAS, ZMYM3, H3C14, MN1, SOCS1, CBFA2T3, RABEP1, MUTYH, SOS1, DDIT3, PDGFRB, CTLA4, BAP1, NACA, SETD1B, NTRK3, CTR9, CD33, TINF2, FANCB, IKZF1, FOXO1, RIT1, SDC4, JAK3, CBLC, ERCC4, PRDM1, RTEL1, BCL7A, PER1, CNOT3, JUN, CDKN2A, EGLN1, HEY1, PTCH1, TSC1, PMS2, NSD2, MYCBP2, NTRK1, FLCN, NT5C2, ATIC, PTPN11, SH3GL1, RAP1GDS1, FANCC, KMT2C, MSH2, ETV6, FANCE, SDHC, UBTF, PIGA, CD79B, WWTR1, REL, LAMA5, KLF4, RANBP17, POLE, SLC34A2, REST, CRTC3, FBXW7, AFF4, MYOD1, FH, KDSR, PAX7, CDKN2C, H3C8, CD27, CAMTA1, TET2, MSN, CCDC6, DDX41, CLTCL1, ETV5, RBM15, RPL11, H3-3B, ITK, DGCR8, SMAD4, SPRED1, ROS1, MTOR, PRCC, TCF7L1, NPAT, CSF2RA, G6PC3, ERCC2, HOXA9, BCL10, TFG, MLH1, GNA11, SSX4, RPL35A, LASP1, SHOC2, KTN1, ERCC5, USP6, CD79A, KIT, RAD51D, MAX, EGFR, H3C10, BUB1B, DNMT3B, ABCA4, GLI2, MUC1, TAF15, CDKN1C, STAT3, KAT6A, ZNF331, H3C4, PRDM16, ERCC1, KDM5C, BTK, DDX5, RASA1, PIK3CA, CSF1R, EXT1, AKAP9, NUTM2A, PPM1D, NCOA2, POU5F1, NUP214, MDH2, PLAG1, BRIP1, RAD51B, NRAS, STXBP2, H3C1, ERBB2, FEV, MYD88, NUTM1, DNMT1, RPN1, TPR, ZNF91, PDCD1LG2, KBTBD4, JAK2, BMP4, USP7, ELF4, IL3RA, DIS3L2, SBDS, ABI1, IDH2, CANT1, PDE4DIP, LIG4, MAP2K4, MFN2, MAP3K1, TBR1, FNBP1, SEPTIN5, EPOR, CDC25A, MLLT6, RET, HMGA2

Column: mmc9.csv--gene_name
Genes (39): FLI1, IGF1R, SIX1, YAP1, WT1, PIK3CA, BCOR, CDKN2B, FGFR1, PTPN11, PAX3, DROSHA, FGFR4, EWSR1, BRAF, MYOD1, MYCL, SIX2, TP53, HRAS, ALK, MYCN, STAG2, FBXW7, KRAS, DICER1, CDK4, DGCR8, ATRX, FOXO1, CDKN2A, NRAS, NFE2L2, PPM1D, PAX7, NF1, CTNNB1, TERT, MDM2
